Paper: PMC12214611
Source: Rummagene, which extracts columns of genes from supplementary tables. Genes are given as human symbols even where the study used another organism, and not in the table's order.

Column: 41467_2025_60941_MOESM1_ESM.pdf-13-Unnamed_0
Genes (49): FURIN, DLL4, AQP3, RIGI, GATA3, HOPX, FGF9, CSF1, BTG2, IFNAR2, IFITM1, CD68, CASP3, IFNGR2, GPR65, BATF, GPR171, CASP1, FOXO3, BATF3, FGF22, CCR6, GZMM, CREM, CASP8, ACE2, GPR183, CEBPD, FOSL2, ID2, GBP5, BCL2L1, ANXA1, FGF1, ADGRG1, ID3, IFI16, IFNAR1, IFI27, BACH1, AHR, FOS, HIF1A, ADAR, CD40LG, IFIH1, DDIT3, AHNAK, AREG

Column: 41467_2025_60941_MOESM1_ESM.pdf-13-Gene
Genes (49): NFATC1, NFATC2, NR4A2, MAF, ISG15, IRF9, IL23A, LILRB1, IL6ST, MMP25, IL17RE, NFAT5, NR1D1, MAPK1, MMP28, NOTCH1, MR1, IKZF3, NR3C1, KLRD1, LAYN, NFKBIZ, ITGA1, KIR2DL4, IL6R, ITGAL, NFKBIA, IRF1, IL18BP, IL1A, IRF7, IL10, IL26, IL2RG, NFKB2, JUND, MT2A, LILRB2, IL1R1, IRF3, NFKB1, NR4A1, IL9R, NR4A3, IL17A, ITK, KLRC2, MYB, IL21R

Column: 41467_2025_60941_MOESM1_ESM.pdf-13-Unnamed_1
Genes (45): SATB1, REL, RUNX1, SOCS1, XCL1, ZBP1, SOCS3, WNT1, SLAMF1, VDR, SGK1, ZBTB32, S100A8, PGF, THEMIS, TNFRSF1B, TNFSF9, SLC4A10, VCAM1, WNT3A, SLC16A1, ZEB2, SIT1, WNT10A, TNFAIP3, S1PR1, WNT6, PTPN22, TOX, SOCS2, TNFRSF1A, ZFP36, USP18, STING1, RUNX2, STAT2, SMAD3, PDGFA, S100A11, XCL2, TNFRSF18, OAS1, TGFA, OSM, PDGFB

Column: 41467_2025_60941_MOESM1_ESM.pdf-14-gene
Genes (57): LAT, IL1A, SOCS2, MT2A, CXCL11, CCL4, OSM, IL2RG, GBP5, DUSP1, NCOR2, SELPLG, LGALS9, BCL2A1, IFITM1, IL7R, NR4A1, RIPOR2, IFITM2, ISG15, ZBP1, IER3, TRAT1, IL1RN, EGR3, TNFSF10, GIMAP2, ADAR, TNF, IRF9, RIGI, CD48, AQP9, CXCL10, CX3CR1, IL1B, IL12A, LAMP3, IRF7, GIMAP5, IFIH1, OAS1, ID2, LEF1, IFI16, STAT1, SELL, FOS, ITK, CCL2, ZFP36, STAT2, USP18, CD4, FYB1, LAP3, IFITM3

Column: 41467_2025_60941_MOESM6_ESM.xlsx-Fig2_I_bubblegraph-Marker
Genes (7): SELPLG, CD69, NCAM1, ADGRG1, CCR5, CD38, CD4

Column: 41467_2025_60941_MOESM6_ESM.xlsx-Fig3_L_bubblegraph-Marker
Genes (7): SELPLG, NCAM1, CD69, CD8A, CD38, ADGRG1, CCR5

Column: 41467_2025_60941_MOESM6_ESM.xlsx-Fig7_E-ISG
Genes (54): CCR1, IGFBP2, SERPINE1, MARCKS, TNFSF10, EPSTI1, FBXO6, SCARB2, DTX3L, RBCK1, IRF2, TAGAP, JAK2, APOBEC3A, DHX58, LAP3, GBP4, RTP4, SP110, GCA, IFIT5, SAMHD1, GK, PSMB9, IFIT2, PML, NCF1, SERPING1, GCH1, NUP50, TRAFD1, MYD88, PADI2, PDK1, UBE2L6, UNC93B1, NDC80, RASSF4, IFIT1, OASL, LGMN, IL1RN, DCP1A, IFIH1, IFITM3, BAG1, XAF1, GAK, SLC15A3, PMM2, RPL22, IRF7, GBP2, USP18
